Paper: PMC8440575
Source: Rummagene, which extracts columns of genes from supplementary tables. Genes are given as human symbols even where the study used another organism, and not in the table's order.

Column: 41467_2021_25771_MOESM4_ESM.xlsx-monocyte_before_vs_after-Supplementary_Data_1_Differential_expression_analysis_for_each_cell_compartment_FDR_0_05
Caption: the immune responses, we performed differential expression analysis separately for each cell type using DESeq23**1**  Supplementary Data 1
Genes (808): TPCN1, APP, FCGR3B, CD8B, RER1, ALDOA, CDC42EP1, ARL4C, NEURL1, CD47, MS4A7, IL7R, EPB41, HES4, BLOC1S1, RABAC1, AZU1, TSC22D3, H3-3B, CCNDBP1, BEST1, FGFRL1, MAGED2, NREP, ZFP36, LY96, CD3E, PRDX4, MCTP2, FAM177A1, CLIC3, IGFBP6, POLR2K, VPS13C, SLC25A6, HAGH, SEPTIN1, MGAM, EIF3A, NRG1, CKLF, DERL2, TSPAN14, HCK, SHKBP1, PLAAT3, RPL10A, ECE1, ULK3, SDHD, AKAP19, UPF3A, OXA1L, AQP3, JAK3, PPP1R11, SELPLG, RPS14, TADA3, RBBP8, RARA, ABLIM1, PAPSS1, B2M, PPP3CA, ERGIC1, CABP4, GOLPH3, TYROBP, SHISA4, ARHGEF10L, RNF144B, DBI, SERINC5, DRAP1, JUNB, LAMTOR2, PGLYRP2, SERPINA1, ZMAT2, SLC7A7, HDAC9, INAFM1, SLC31A2, CDKN2D, BCL2A1, RPS27L, CEACAM3, TXNDC12, TNFRSF10C, IRF2BP2, SFMBT2, OAS1, UBE2D3, CD55, CNIH4, ALDH2, ALOX5, CAVIN2, NOG, CABIN1, ATP5PD, LY86, APH1B, RALB, FUS, RIF1, IFT57, ALDH1A1, TBXAS1, PRADC1, CFD, FGR, TBCB, NLRC4, PGAM1, B3GNT8, CAMK4, VAMP5, HMOX1, SPATA20, RPL7, CXCL16, CLU, ICAM4, UBXN2B, BSG, HMGN4, LYRM1, TRIQK, CSTB, SFXN1, TAGLN, VDAC2, BCAP31, SAXO6, SYTL1, BORCS8, SUMO1, C1QB, FYN, C1orf162, PAG1, RAB5IF, BID, TXN, AUP1, FABP5, PFN1, CD40, MTHFS, SLC29A1, ATP6V0C, CYBC1, MAN2B1, S100A11, COTL1, DENND4C, CD3G, NOP53, BCL3, GNGT2, TMEM50A, LMBRD1, PECAM1, MPDU1, PDE3B, SLC38A1, LGALS1, RPS2, NUP62, ERP44, SSH2, IDS, LILRA6, SLC16A3, KNDC1, TPP2, RGS2, RNF125, LILRA5, GRK2, PTGES, LYN, HOXA1, HLA-DMB, PGS1, UBE2F, CDC42EP2, ITGB7, MICAL2, FKBP1A, CYP1B1, LSM6, VNN1, ORMDL2, RNF167, IFI44, TMEM107, ICAM3, NLRP1, PFKFB3, ARSA, P2RY8, NR4A1, COQ10B, CMTM5, THEM4, NOP10, CLEC4F, HES1, PDE5A, TMEM191B, RPL4, CNPPD1, CEP350, ZFP36L2, KCTD12, PPP1R17, DCTN3, VPS51, PRR13, MAPKAPK3, SELENOT, LILRA4, FCER1A, NRGN, TMEM9B, MT1E, COX5B, RPL37A, NDUFB3, KCNMA1, C1QA, ARPC1B, LYNX1, RPL13A, DST, ATP6V0E1, PRDX1, CRTAP, MEA1, VMO1, DDB2, MYOF, TRIM58, HSBP1, CD2, VMP1, SCAF11, STXBP2, MX1, CALML4, TMEM11, ARL4A, RPS7, H2BC12, PCM1, FKBP4, ILF3, FNBP4, GP9, ORAI3, MIDN, RBM25, PHF19, RHOB, CPPED1, CYCS, GOLGA4, SULF2, TMEM59, TC2N, UNC119, LGALS2, MS4A4A, UPP1, GLA, MXD1, EPHA1, PF4V1, DAZAP2, MLLT3, CD5, MRPS35, IRF4, SNCA, TBC1D10A, HSPB1, SNX29, VSIR, RPS6KA4, MYCBP2, ARPIN, LAPTM4A, BUD31, PRDX5, GPR65, CCDC88A, RPLP2, LDHB, RRP12, RPL35A, C5AR1, COXFA4, FAM110A, ALDH1A2, TIMP1, PCBD1, TRAT1, SNX21, RNASET2, PEBP1, PPHLN1, CD99, PGK1, SIDT1, LCK, ATG3, RGCC, LRRC25, ITGA2B, TUBB1, RPS11, BATF3, PIK3CG, MAGEF1, DUSP1, PPM1N, SNAP23, NUCB1, DHRS3, GNG10, AP3D1, RPL34, MYL6, RPS3A, MYL12B, TMSB4X, IFITM2, ZNF703, AQP9, CALR, RNF149, REEP5, RPS20, TMBIM4, TBC1D4, CD300C, POLD4, IFNAR2, TUBA1B, CD68, OSBPL1A, PSMB6, CIAO2B, PIK3AP1, LEF1, ITM2C, FTL, ANXA2, HMGN2, EMC7, SPARC, TMEM40, CASP5, PYHIN1, PDK4, CD300A, LUC7L3, NDUFA6, SATB1, DDIT3, LIPN, FUOM, IL3RA, FFAR2, YPEL5, RCE1, CCDC28B, BRD3, CTSL, PLEKHF1, EIF2AK2, TMEM176A, MYCL, IER2, NOP58, ADGRE3, GIMAP7, IFNGR2, CMTM6, JUN, AKR1B1, TNFAIP3, CTSC, STYXL1, RASA4, TCF7L2, TIGAR, KCTD20, NFXL1, CLEC12A, STX11, TPPP3, MYO1E, OLFM1, ING4, PLAGL1, CMIP, ACSL1, PDZD11, ARLN, FCGR3A, LILRA1, CACNA2D3, ZNF664, DLD, SLAMF7, MS4A6A, LAPTM5, CTSD, SVIL, SLC2A6, PDE6D, TREML1, GPR137B, PPDPF, ZNHIT1, DOCK10, GYG1, SNAP29, MXD3, FMNL2, APBA2, C1QC, MBNL1, CDC25B, MTSS1, SHISA5, CCND2, EMP3, RAB10, CALHM6, PLAUR, TNF, RPA3, RPS19, HNRNPC, PSMB8, NDUFA13, CD247, ATP1B3, PTGES3, KYNU, CDK2AP2, SELENOK, VTI1B, TRIB1, CD58, DSTN, HP, TRABD2A, TLR1, SIGLEC10, OSTF1, F13A1, FBLN2, NPL, RHOG, JAK2, RPS13, SH2D3C, LCN2, CD8A, TNFRSF8, RTN1, H2AZ1, PTPN6, CALM2, CRADD, ACTA2, ACAA1, ST20-MTHFS, RPL23A, PTP4A3, TCERG1, CPQ, PLA2G7, CETP, TMT1B, TRIM56, NCOR2, MLLT6, CD79B, GDAP2, COX6A1, STMN3, PFDN1, SEMA4C, MAL, CASP1, TARBP1, SRI, BCL6, SIGLEC1, SPN, DYNLRB1, RPL18, UBE2J1, NINJ1, FCGR2B, IL10RB, PRDX6, FCER1G, VAPA, SKAP1, RAP1B, PMVK, PIM1, ACOT8, VPS35, ETFB, USB1, RPL37, GRK6, FBP1, CYTIP, TCIRG1, TMBIM6, PPP1CA, S100A9, RGS19, UFD1, DNAJC10, SFT2D1, SMCO4, CD151, HMGA1, AIM2, OSER1, DDAH2, BASP1, LRRC58, ROPN1L, TMEM123, ABHD16A, NDUFB6, MPST, RNF181, G0S2, PTRHD1, RASL11A, CAMK2D, FOXN3, LILRB2, ABI3, ATP6V0B, BCL9L, WSB1, COX20, SUSD3, IFT74, RBM3, P2RX1, MYL12A, TRAPPC1, ARHGAP29, VMA22, NFKBIZ, ASAH1, LYZ, SDCBP, MT-ND6, DNAJC25-GNG10, SOCS3, PPBP, GLUL, PID1, POMP, CLEC2B, RHOA, SIDT2, RPL31, PARP14, ZAP70, CARD16, CUX1, SYNGR1, HTATIP2, TNFAIP2, CDH23, CXCR3, STAT1, IFI44L, SYNGR2, HLA-E, RPS12, SCGB3A1, S100P, POLR2C, ARHGDIB, L1TD1, IRAG1, CAPZB, ABHD3, LTF, PNISR, FAM32A, PTGIR, RABGAP1L, IL13RA1, GADD45B, AIF1, SPNS3, SH2B2, HAX1, LST1, TAF1D, ATF3, TTC3, CKS1B, EHD1, SERF2, C3AR1, FBL, CFAP410, ACTB, TMEM179B, SHTN1, CD53, CD63, EIF6, TBCA, SELENOW, MYL9, GNG5, P2RY13, UTS2, FCGR2A, ATF5, BCL11B, ADM, C9orf72, LTA4H, SAT1, ABHD11, THEMIS2, ETS2, GCH1, H2AC19, SCIMP, LBH, RPL21, ATP6V1C1, ABHD5, RNF141, NFATC2IP, ADA, MT-CO3, BDP1, SOD1, OPTN, SLC39A1, GABARAPL1, JPT1, APEX1, THEMIS, WBP2, ZFAND5, TFEC, SLC11A1, RUBCNL, MAN2C1, WARS1, CCDC90B, ISCA2, PLD4, LIME1, SLC24A4, CX3CR1, SCT, ADGRE5, RNF13, LILRB1, SPOCK2, TCN2, PHC2, OAZ1, MPHOSPH10, CMTM3, C18orf32, ITM2B, TCF7, AKAP17A, PARVG, HSPA6, PARVB, MFSD2A, UBXN1, BEGAIN, NAMPT, E2F2, CAPZA2, BAX, AP1S2, PILRA, UBE2A, TUBA1A, LDHA, SNX3, TMEM120A, EXOSC1, GDI2, FAM110B, SAMSN1, RPS8, CD6, CLIC1, POP7, CDKN1C, CD3D, GNG2, CD300LF, S100A6, GABARAPL2, ACP5, ICAM2, NAAA, SNX18, CHMP5, CDC42EP4, INSIG1, PLBD2, DECR1, CEP15, MYLK, ADGRE1, VNN2, C19orf38, BLOC1S2, GRAMD1A, AHR, NECAP2, ERO1B, FLOT2, HK3, RPL22, TCEAL3, MIEN1, NFIL3, CKB, LDLRAP1, SDF2, TIGIT, NOTCH4, SEPTIN11, SERP1, H2AJ, CIITA, PRKDC, PLAC8, GRINA, KDM2B, MYD88, PNN, SERBP1, CLEC2D, GNS, SMPDL3A, SH3GLB1, RPS16, PIM3, SOD2, CYSTM1, IL6ST, RAC2, AKIRIN2, RAB7A, DAD1, IL32, ARID5B, TRPS1, TMED5, FTH1, MED31, IFI30, C2, OGFRL1, SLC44A2, AGPAT2, YY1, FPR2, MAP3K8, ACO2, TSLIG1, MTHFD2, NAPSA, LAMTOR3, RFXANK, RHOC, RBPJ, TESPA1, FAM20A, ITLN1, S1PR4, IFITM3, RPSA

Column: 41467_2021_25771_MOESM4_ESM.xlsx-monocyte_before_vs_health-Unnamed_0
Caption: the immune responses, we performed differential expression analysis separately for each cell type using DESeq23**1**  Supplementary Data 1
Genes (181): ATP6V0C, SOCS3, AHI1, COX5B, COL9A2, TMBIM6, REPIN1, BUD31, CETP, CACNA2D3, MCTP2, UPP1, PYCARD, RPS6KA4, TGFBI, GPR65, CYP2S1, FCGR1A, FCN1, COX6A1, OGFRL1, NPL, PRDX4, RNASE2, FLVCR2, CCND3, ZDHHC12, H1-2, TNNT1, APH1B, D2HGDH, BATF, CD55, IFITM2, VTI1B, NREP, S100A12, C1QB, IL13RA1, NBPF14, TNFAIP2, ADK, HMOX1, GMFG, MAP4K1, LIME1, FPR2, HP, DST, BCL2A1, NAPSA, NAV1, S100A9, GLA, IFNGR2, ALPL, ACOT8, SLC31A2, CD1E, GPANK1, TSPAN14, GPR183, SRI, MYL6, RTN1, AQP9, HLA-DPB1, HLA-DQB1, NDUFB3, HLA-DOA, DRAM1, SLC3A2, LGMN, CTSC, CD74, COX8A, TSPAN33, SLC18B1, FTL, UBE2J1, CMTM3, RPS10, IFITM3, CTSA, FAM177A1, PRDX1, SULF2, CTSD, CNIH4, NOP10, ARHGAP45, NBPF19, TIMP1, POMP, SFT2D1, AP1S2, CD1C, OSTF1, BIN1, MGST3, VAT1, STARD7, HLA-DQA1, TMEM59, ECE1, STAB1, ADAMTS2, TCN2, H2AZ1, MCEMP1, CFD, MS4A4A, CIITA, FCER1A, MARCKS, ACP5, F5, C1QC, NDRG2, CLU, PLAC8, ITM2C, FBP1, KDM2B, REEP5, NFE2, PLD4, HGSNAT, MYCL, RAB10, JAK3, TMEM273, HDAC4, SMPDL3A, GNG5, OFD1, ARID5B, RRP12, NBPF10, RPS27L, PEA15, FAM20A, P2RY13, CTSL, SPNS3, JPT1, CD177, SERF2, SERPINA1, PIM1, BCAT1, ORMDL2, C1QA, CD63, FAS, PPP1R17, ATP6V0B, S100A11, HLA-DMA, KCNK6, PRDX5, CISH, B2M, TMEM50A, NDUFB9, IL3RA, IRF2BP2, H2AJ, C19orf38, ISCA2, ADM, TMT1B, MMP25, S100A4, E2F2, S100A8, HLA-DRA, LY96, HLA-DMB, LILRB2, SELENOW

Column: 41467_2021_25771_MOESM4_ESM.xlsx-B_before_vs_after-Unnamed_0
Caption: the immune responses, we performed differential expression analysis separately for each cell type using DESeq23**1**  Supplementary Data 1
Genes (60): PTPRCAP, H2BC12, TSC22D3, RGCC, MT-CO3, TRIB2, RNASEH2C, H1-2, HLA-A, MYC, P2RX5, CD48, TMC8, HNRNPC, CENPM, ITM2C, ADA2, STAG3, H3-3B, DCXR, ORMDL3, KLHL14, STAT1, BTG2, CDKN1B, STYXL1, FNDC3B, ITGB7, TAPBP, ING4, CCND2, VDAC2, IER3IP1, MCL1, SLC44A1, GIMAP7, SRPRA, PARP14, CHLSN, MAN2B1, NDUFC2, RBM3, CD38, LIMS2, HNRNPH3, IRF1, TMBIM4, S100A4, CALM2, SOD1, NME1, NAPSA, H2AC6, CD9, RRM2, ITGB1, CKS1B, CKLF, ATP5PO, VASP

Column: 41467_2021_25771_MOESM4_ESM.xlsx-B_before_vs_health-Unnamed_0
Caption: the immune responses, we performed differential expression analysis separately for each cell type using DESeq23**1**  Supplementary Data 1
Genes (18): CCND2, HBB, COCH, S100A9, PRCD, CPT1A, ATP2A3, NBPF14, LOC102724971, S100A8, CD96, DEPDC1, HBA1, GAS6, HBA2, S100A12, STAG3, ZNF683

Column: 41467_2021_25771_MOESM4_ESM.xlsx-CD4T_before_vs_after-Unnamed_0
Caption: the immune responses, we performed differential expression analysis separately for each cell type using DESeq23**1**  Supplementary Data 1
Genes (534): RCSD1, TNFSF12, IMPDH2, SLC39A1, MPDU1, STOML2, PUM1, LIMS2, NAE1, KHDC4, MYADM, HDAC7, RNASET2, MOB3A, SLC25A20, PUF60, EPHA1, LAPTM4A, RAN, SOD1, PPA1, EIF3G, IFITM2, DHPS, RUVBL2, UBXN11, BSG, CYBC1, GPR171, AHNAK, POU2F2, HNRNPF, TMEM245, RBM3, NDUFC2, EIF4G2, CDC25B, SMIM20, H3-3B, OXR1, TMBIM1, ARHGEF1, TSPYL1, PAFAH1B3, GEMIN7, RAB43, TSHZ2, SPOCK2, SERF2, ITGA5, PSAT1, NET1, CTLA4, LASP1, IFIT2, FTL, PTPRCAP, TMEM18, UGCG, CHLSN, MTHFD2, ERCC1, VMP1, PTMA, GNLY, HINT1, UPP1, REXO2, LPCAT3, STAT2, ARHGEF3, GOLGB1, CLEC2B, IPCEF1, CD69, NSMCE1, SULT1B1, PTGER4, MYC, PDP1, NUTF2, IFIT5, PARP14, CAMK1D, SSBP1, FAM8A1, DCTPP1, SGTB, ANTXR2, VCF2, GIMAP7, GBP1, TRIM47, PCBD1, FABP5, PLA2G2C, PECAM1, HLA-F, PAG1, EPHB6, LDHA, MPLKIP, EPB41, TAF15, NME1, KCTD20, HVCN1, CEP290, GRPEL2, SDHAF3, SLC38A10, MRPS15, YY1, CD63, MATK, BCAP31, PTPMT1, SOCS3, CDCA7, YIPF1, HNRNPH3, ERCC6L2, TNFAIP3, VIPR1, BTG2, COX5B, TFB2M, NAA10, PMS2, OAS2, RIGI, PVRIG, SUPT4H1, OMA1, ITGB7, HEBP1, HLA-DRB1, CDC73, RARG, TBCC, RGCC, MAD2L2, LBH, PGK1, INAFM1, GSTM2, PDCD2L, PCSK7, RNF44, UFC1, NDUFA7, SLC25A45, ANKH, TNFSF10, RUNX1, MRPL24, SF3B6, PPIF, ARHGEF2, CCT5, COMMD3, TECPR1, TSPYL2, TNFRSF1B, SFXN4, VDAC2, NDUFS7, MARCHF6, MAPKAPK3, PIM1, ELK3, CD300A, COMTD1, SRPRB, FKBP2, TMIGD2, IFFO1, ORMDL3, SFMBT2, HMOX2, TCEA3, PHPT1, CLEC2D, PTBP3, GID8, JAK3, ITM2C, ABLIM1, ITGA6, CDC50A, MPV17, NMT2, ELF2, ARID5B, DAZAP1, NME2, ZFP36L1, UFD1, EIF3D, CDK4, NDUFS8, NDUFA9, TRIM38, NEK7, RARA, ATP5MC1, HMGN1, C15orf61, BATF, TBCB, CCT3, ING4, RASA2, KDM3A, TOB1, APOL6, MBNL2, CREBZF, CSGALNACT1, ATP5PO, VEZF1, GOLGA4, CRLF3, KLF3, TIMM17B, CNST, CKAP2, BOLA3, PLD3, NDUFB5, CERT1, ASXL2, MRPS26, NLE1, IRF1, RWDD3, HSPB1, MBNL1, GPRIN3, TMEM41B, BAZ2A, SRSF6, BCL10, RPP25L, SERP1, SNRPN, SLC39A3, AHCY, CXCR3, HLA-DRB5, JPT1, PTPN4, SERPINB9, CDKN1B, RASSF5, TXN, H2AC25, JCHAIN, C1QBP, SNX18, HSP90AA1, PLAC8, RBM4, NHP2, RBM25, TAF9, PRDX6, GPI, ENTPD4, NARF, CD7, RAP2B, CCL5, MTCH1, NUAK2, ARHGAP5, HYPK, RASSF3, FAM53C, RASAL3, ARPC5L, ARHGAP45, ECH1, MAN2C1, GALK1, MT-CO3, PFKP, PLP2, RAP1A, SPN, PIM3, EEF1E1, BTN3A1, CPNE2, POLD2, BCAT2, OSTM1, PSPH, SLC4A7, WIPF1, BCL9L, SUMO1, EEF1D, SNRK, GYPC, RABAC1, C16orf54, TSPAN32, NDUFAB1, TRIM5, MTHFS, IKZF3, SYNE1, ZBED5, WDR74, PRDX5, ARHGAP30, FOXP3, OAT, TPI1, SERPINB6, CD82, NLRP1, ARL2, ETV6, VASP, ARHGEF19, BABAM2, PIK3R1, ZFP36L2, TRIM56, CHMP7, CARS1, CLDN5, RHOT2, ETFB, PRDX2, ZFAND5, NPM1, MYO1F, BRK1, IER3IP1, EXOSC5, SDHD, PRDX4, MIF, UQCRH, EPM2AIP1, PSMB6, RIN3, PPIE, IL6R, GBP4, PRAG1, BANF1, PRKD2, VDAC1, MAN2B1, HSPD1, EEIG1, KDM5A, CITED2, IDI1, HNRNPC, CSNK1G3, CELF2, NPDC1, GPR183, RPL17, ST13, USP38, BIRC3, IL23A, LMF2, ITGB1, ABCG1, PSMA1, PSMG4, EEF1G, SDF2L1, PPM1M, SBNO2, SOCS2, NDUFA13, APBB1IP, TUFM, ANTKMT, RAB8B, DPM2, TSFM, BPTF, STYXL1, TC2N, ESYT1, STXBP2, DCXR, FAM174C, SCCPDH, CD74, UBL3, TMBIM4, IL10RA, GRAP2, BCL2A1, MRPS31, UBE2F, YWHAH, RSL24D1, OGFR, FMC1, LRRN3, MCRIP2, ECHS1, CD52, CAST, EBPL, CDKN2D, COX7A2L, IFITM1, CCT4, BUD23, TMEM131L, ATP2A3, VPS51, MCL1, SLC25A5, ACTR2, NOG, HPRT1, ANKRD44, RNF11, GNG10, TTC13, HSPE1, STARD7, PGLS, CMPK2, CCM2, POLR2J, INPP5D, BCKDHA, MALSU1, PLSCR3, HLA-DPA1, RPS19, GLG1, RPL26, NDUFA11, ADSL, AGL, SLC38A1, DNAJC4, EDEM3, IMPDH1, PDIA6, ZBP1, OSBPL8, PTRH1, BTF3L4, MAP4K2, PAQR8, SAMD9, PAK1IP1, USP47, UBE2V2, XBP1, CD2AP, CD3G, RBL2, IFNGR2, IL17RA, SLAIN2, FBXO3, SMCHD1, GSK3B, SEPTIN9, DNAJC25-GNG10, BCL3, IFRD2, ZEB1, PSMD9, CCDC69, NELL2, TMEM70, CSGALNACT2, GCA, YPEL2, PHTF2, MRPL15, TMEM147, CMTM7, PHB1, PBXIP1, HNRNPH2, ODC1, IFI6, ZFP90, B9D2, CDC42SE2, VAMP1, P2RY8, FLOT1, DPAGT1, RPLP0, IDH3A, RCAN3, LAMTOR2, EEPD1, ID3, DDX60, JOSD2, MRPL40, FCMR, NFATC3, GTF3A, GSDMD, PSMC5, ACYP1, DTNBP1, TRIB3, LY96, CHID1, MRPL36, TMC8, TPP2, RBM43, MRPS7, PLEKHF1, AK6, CCT8, UBALD2, ALKBH7, TBCA, PAIP1

Column: 41467_2021_25771_MOESM4_ESM.xlsx-CD4T_before_vs_health-Unnamed_0
Caption: the immune responses, we performed differential expression analysis separately for each cell type using DESeq23**1**  Supplementary Data 1
Genes (95): FTL, PRDX6, PGLS, ITGA5, ARPC5L, S100A8, ISCA2, EXOSC5, SUN2, PAICS, SERF1B, BATF, PRDX2, UPP1, MTHFD2, PTRH1, RSAD2, PLAC8, SERP1, CLDN5, OXR1, FLOT1, IMPDH1, BCL3, ZFP36L1, LDHA, HNRNPLL, IRF9, TMEM70, RPL8, PIM3, RARA, LY96, RAN, FUOM, ILKAP, S100A12, GZMK, JPT1, S100A9, FAM13A, PLLP, SFI1, EXOSC4, TUFM, PSMB5, PDE4B, PBXIP1, SOCS1, CYBC1, CXCR4, LYAR, SBNO2, EIF4A3, SOCS3, TPI1, EEIG1, TRIB3, AK6, PAK1IP1, UFC1, IFNGR2, MYC, ANKH, PLA2G2C, MRPL15, STAMBPL1, REXO2, GALK1, SOD1, SLC39A1, GPR171, SOCS2, OSM, TNFSF10, GZMA, PRDX4, URGCP, PSMB6, CLIC1, EXOG, PIM1, SULT1B1, NFKBIZ, CD69, CPT1A, NME4, FYN, GPRIN3, ARID5B, ARHGAP45, IRF4, CD9, SNRK, GYPC

Column: 41467_2021_25771_MOESM4_ESM.xlsx-CD8T_before_vs_after-Unnamed_0
Caption: the immune responses, we performed differential expression analysis separately for each cell type using DESeq23**1**  Supplementary Data 1
Genes (182): PAQR8, HDAC7, ARL2, NME2, SNRPN, GPR183, IMPDH2, SYNGR1, SUPT4H1, GNG10, SCCPDH, EEIG1, CHMP7, RABAC1, AHCY, FHIT, STAT1, RBM4, TRIM56, PIM1, SULT1B1, TSFM, PSMG4, GYPC, OSBPL8, GBP4, MAN2C1, CREBZF, CHID1, SERP1, IL17RA, SDHD, ECH1, S100B, FTL, SOCS3, MAN2B1, PPA1, RBM25, ITGA4, CHURC1, GOLGA4, PAG1, TAF9, CD3G, MRPS31, ODC1, PIK3R5, CDC25B, MCL1, TPP2, OAT, SNRK, IFITM2, FCRL3, MAP3K11, MED27, BOLA3, MYC, RPP25L, FAM8A1, BTG2, DHPS, PSMA1, SLC2A11, CRLF3, TBCA, ACYP1, ARHGAP25, SOD1, ATP6V0E1, BANF1, GSK3B, CHLSN, C1QBP, RBM3, PCSK7, TC2N, SLC25A45, PSPH, ORMDL3, CXCR3, IFI44L, ARHGEF1, RUNX1, HSPD1, EEF1E1, ABLIM1, HPRT1, NME1, KLF3, IL10RA, BCL9L, CD52, SPN, NDUFB5, FLOT1, RHOC, VASP, HINT1, TRIM5, HSPB1, GIMAP1, CLEC2D, RGCC, PRDX6, APBB1IP, NPM1, LY96, EPSTI1, DDX60, TOB2, LDHA, CD69, EEF1G, TMC8, MT-CO3, DTNBP1, FKBP2, RPL26, VIPR1, TATDN1, TMEM131L, BTN3A1, ATP5PO, NLRP1, IFIT5, EXOSC5, SERF2, SLC39A3, RPLP0, EEF1D, ATP2A3, EIF4G2, H3-3B, TNFRSF10A, BAZ2A, CCDC69, ARHGAP30, UPP1, HNRNPC, LEMD3, NDUFC2, ETFB, TBCC, ID3, ST13, NDUFA13, TMEM42, UQCRH, ITGB7, GBP1, CELF2, CD7, VDAC2, RNF11, PTPN4, MYADM, PLP2, EDEM3, RPS19, LBH, PTMA, PTPRCAP, IFNGR2, IRF1, ZFP36L2, HMGN1, PHB1, BIRC3, NDUFS8, HNRNPH2, PTPMT1, P2RY8, CYBC1, NOL9, STOML2, SYS1, CCT3, HMGN2, TMBIM4, SMIM7

Column: 41467_2021_25771_MOESM4_ESM.xlsx-CD8T_before_vs_health-Unnamed_0
Caption: the immune responses, we performed differential expression analysis separately for each cell type using DESeq23**1**  Supplementary Data 1
Genes (71): ITGB1, S100A12, KLRC2, HBB, FAM117A, CPT1A, REG4, PRDX6, HBA1, BCL9L, GYPC, CEP78, SLC27A3, FTL, ITGA5, MYC, EEF1D, NFATC2, RAN, NME4, EXOSC5, NFKBIZ, MCTP2, PIM1, BTN3A1, LILRA5, ARHGAP45, SERPINA1, ITGAL, RASSF1, FCRL6, ISYNA1, S100A9, LIMS2, PRDX2, PLAC8, LYAR, PRR5, CASTOR1, SOCS1, PLPP1, UPP1, RPL8, C1QBP, ZNF821, CES1, ZNF101, LGALS1, SULT1B1, IFNGR2, GAMT, LILRB1, MED15, CYTIP, IMPDH2, CLDN5, NMUR1, SERP1, PLP2, BCL2, TM4SF19, PRXL2A, PAICS, S100A8, PSMB5, PPA1, AHNAK, TIGIT, KNOP1, SYTL2, RPL7

Column: 41467_2021_25771_MOESM4_ESM.xlsx-NK_before_vs_after-Unnamed_0
Caption: the immune responses, we performed differential expression analysis separately for each cell type using DESeq23**1**  Supplementary Data 1
Genes (68): POLD4, CD320, CALR, CD8A, ALOX5AP, IFNGR1, CCDC107, GBP1, MRPL41, PSIP1, NDUFA11, AGTRAP, GZMB, IL10RA, METTL26, IFI6, CD7, GBP4, CDC25B, ATP6V0E1, GIMAP7, ID2, TIMP1, UQCRH, CST7, RABAC1, H3-3B, LAT2, RBM3, EIF1, NME2, CD300A, NDUFC2, PPIB, TAF15, STAT1, TMEM123, SELENOW, GBP2, EDF1, SERF2, CLEC2D, CRELD2, GBP5, BRK1, IL7R, EPSTI1, ATOX1, FTL, GZMM, RHOC, S100A11, HMGB2, SH2D2A, SDF2L1, DCXR, BCAP31, MYDGF, RPL23A, RPL37, CD8B, SOD1, MT-CO3, ZFP36L2, CD52, IFITM2, MCUB, FKBP2

Column: 41467_2021_25771_MOESM4_ESM.xlsx-NK_before_vs_health-Unnamed_0
Caption: the immune responses, we performed differential expression analysis separately for each cell type using DESeq23**1**  Supplementary Data 1
Genes (18): GZMB, SERP1, HBB, PRDX4, VMA21, TM4SF19, TNFRSF18, COL6A2, SLC1A5, RGS18, KIR2DL4, S100A12, S100A9, S100A8, TNFRSF4, PHB1, HLA-DQA1, HBA2

Column: 41467_2021_25771_MOESM7_ESM.xlsx-Fig3b-Gene
Genes (38): C3AR1, HLA-DOA, HLA-DMA, FCER1G, C1QC, FCGR2A, LILRA4, C5AR1, CFD, LILRA1, HLA-DPB1, FCGR2B, FCGR3B, IL6ST, IL13RA1, S100A9, LILRA5, FCGR3A, HLA-DMB, HLA-DQA1, C2, HLA-DQB1, CXCR3, IFNGR2, IFNAR2, HLA-DRA, IL10RB, S100A8, IL3RA, C1QB, S100A12, IL7R, LILRB2, C1QA, LILRB1, S100A4, LILRA6, CX3CR1

Column: 41467_2021_25771_MOESM7_ESM.xlsx-Fig3c-Gene
Genes (34): S100A12, TNF, CCL2, CSF3, CXCL12, IL1B, IFNG, S100A8, IL10, CCL5, TGFB1, IL15, HAMP, IL6, MIF, S100A9, IL4, CXCL8, HMGB1, CSF1, IL2RA, CD40LG, TNFRSF1B, RETN, CCL4, VEGFA, IL18, TNFRSF13B, HGF, IL23A, IL2, TNFRSF1A, IL17A, CXCL10

Column: 41467_2021_25771_MOESM7_ESM.xlsx-Fig4c-Gene
Genes (19): CENPM, RGCC, CD38, TAPBP, CDKN1B, RRM2, HLA-A, MYC, IRF1, S100A8, S100A9, BTG2, NME1, S100A12, STAT1, CKS1B, CCND2, ITGB7, PARP14

Column: 41467_2021_25771_MOESM7_ESM.xlsx-Fig5c-Gene
Genes (33): CD69, C1QBP, PSMA1, GBP1, IMPDH2, IL10RA, RPLP0, GBP4, PARP14, CCT3, NPM1, PIM1, PHB1, EXOSC5, S100A12, HSPD1, IFITM2, S100A8, HNRNPC, TRIM5, UPP1, NME1, LDHA, IRF1, ITGB7, STAT1, SOCS3, ODC1, IFNGR2, DDX60, EIF4G2, S100A9, HPRT1

Column: 41467_2021_25771_MOESM7_ESM.xlsx-suppFig20-Gene
Genes (11): S100A9, GBP5, IFITM2, GBP2, IFNGR1, GBP1, S100A12, S100A8, GBP4, STAT1, IL10RA
